Paper: PMC11212968
Source: Rummagene, which extracts columns of genes from supplementary tables. Genes are given as human symbols even where the study used another organism, and not in the table's order.

Column: nihpp-2024.06.18.599625v1.nxml-Table_1-Gene
Genes (21): ALDOB, APOE, ATP6V1B1, COL18A1, DEPTOR, ELN, EPB41L5, FNIP1, GATA5, GCKR, HNF1B, HNF4A, IFT38, KCNK5, LRP2, NFAT5, PKD1, PKHD1, POC5, SLC34A3, SLC7A9
